Paper: PMC5053335
Source: Rummagene, which extracts columns of genes from supplementary tables. Genes are given as human symbols even where the study used another organism, and not in the table's order.

Column: v1.xml-Table_1-Gene
Genes (8): ASXL1 DNMT3A EZH2 SF3B1 SRSF2 TET2 TP53 U2AF1
